Paper: PMC10825794
Gene lists read by software from the paper's tables and supplementary files (Rummagene). Names were converted to human gene symbols, whatever the organism studied; row order is not kept.

Column: v1.xml-Table_3-Unnamed_0; v1.xml-Table_4-Unnamed_0
Genes (5): CAVIN3, ERCC1, MCUR1, MGAT4C, OPTN
